Paper: PMC11654621
Gene lists read by software from the paper's tables and supplementary files (Rummagene). Names were converted to human gene symbols, whatever the organism studied; row order is not kept.

Column: btae300_supplementary_data.pdf-6-Transcription_Factor
Genes (37): SPI1, NR1H2, PRDM14, KLF6, HNF1A, NR2F1, HNF1B, WT1, TWIST1, FOSL1, NFKB1, CDX2, HNF4G, MAFK, ESRRA, SP2, STAT1, EHF, RELB, TBP, PRDM1, MYB, FOS, NR2F2, REST, KLF3, STAT3, RUNX3, NFE2L2, SOX9, MAZ, DUX4, RFX5, ESR2, ELF3, STAT2, MITF

Column: btae300_supplementary_data.pdf-7-FOSL2
Genes (42): PPARA, NFKB2, AR, IRF8, GATA6, TCF7, MXI1, RUNX1, SNAI2, BACH2, KLF9, YY1, ATF3, MAFG, MEF2B, GRHL2, EOMES, RARA, PAX6, NFIC, CEBPG, ETS2, ONECUT1, ESR1, ZEB1, ZBTB33, TCF3, TP63, ETV4, CREB1, HBP1, NRF1, ELF5, IRF2, FOXK1, E2F6, GATA1, KLF1, GABPA, TEAD2, POU2F1, SNAI1

Column: btae300_supplementary_data.pdf-8-RXRG
Genes (43): JUNB, KLF4, E2F3, FOXA1, PDX1, VDR, HINFP, HSF1, GFI1B, HES1, MAFG, HOXA9, PROX1, TAL1, SPIB, GATA2, ZNF263, RELA, MAF, RARG, ETV1, FOXP1, NR1H4, FLI1, SOX13, USF2, BCL11A, TCF4, TCF7L2, MAX, TFAP2A, CTCFL, ATF2, GATA3, NR4A1, IKZF1, CUX1, ELK1, FOXA2, MAZ, E2F5, JUN, ATF7

Column: btae300_supplementary_data.pdf-9-SOX10
Genes (44): SOX11, GATA4, RARA, MYBL2, MAF, RXRB, MYC, STAT5B, CLOCK, MAFB, BHLHE40, ZFX, TGIF2, CEBPD, HNF4A, OTX2, TEAD1, RUNX2, FOXO4, SIX2, ZKSCAN1, ATF1, NR2C2, SOX10, HMBOX1, PGR, NANOG, MYOD1, IRF1, BACH1, ZNF263, NR1H4, VDR, IRF9, KLF5, ELF1, ZBTB7A, ATF6, BATF, PPARG, TFAP4, TP53, RFX2, TCF12

Column: btae300_supplementary_data.pdf-10-ATF4
Genes (45): TP73, EBF1, LYL1, EPAS1, THAP11, SREBF2, E2F1, TBX21, HOXB13, LEF1, SMAD1, RXRA, ZFX, ARID3A, MEIS1, CREB3L1, GLI2, THAP1, NFATC1, ZEB2, PPARG, CREB3, AHR, STAT4, REL, FOXM1, E2F2, PKNOX1, RARG, ELK4, TEAD4, SOX2, NFIC, POU4F2, NR5A2, PBX2, SMAD3, CREM, BHLHE22, ERG, SP3, TFDP1, ZNF384, PGR, ZNF143

Column: btae300_supplementary_data.pdf-11-CEBPB
Genes (43): NEUROD1, FOXO1, LHX2, E2F4, ZBED1, STAT5A, PAX5, MEF2C, RXRA, RFX1, NR1H3, FOXJ2, ESR1, POU5F1, SMAD4, SREBF1, BCL6, MBD2, XBP1, HIF1A, ZNF274, STAT6, ARNT, NFYB, ZNF740, POU2F2, MEIS2, RBPJ, IRF4, TFAP2C, KLF13, JUND, NR3C1, E2F7, SRF, NFE2L1, MEF2A, MAFF, FOXO3, SP1, USF1, ETV6, ASCL1

Column: btae300_supplementary_data.pdf-12-NFE2
Genes (14): IRF3, HIC1, PBX3, ETS1, CTCF, ESR2, SOX9, NR2F6, NFYA, SP4, FOXP2, MYCN, EGR1, CEBPA
